Source: Rummagene, which extracts columns of genes from supplementary tables. Genes are given as human symbols even where the study used another organism, and not in the table's order.

Genes (119): CFL1, MBIP, S100A11, TMPRSS13, STAT3, EFEMP2, GNGT2, TNFSF4, HORMAD1, PWP2, IL4, LEAP2, CRNN, OAZ3, SUOX, MOGAT2, LINGO4, RORC, NFKBIL1, S100A14, EFNA4, XRRA1, ACADSB, LCE3E, FAM177A1, AFF4, TDRKH, ZNF687, MRPL9, RAD50, IL33R, IRF1, SYVN1, PBX2, GATD3, AQP3, FLG, CLEC16A, IGFLR1, ZMYND8, CATSPER1, PRRT1, SPRR1B, FGF17, PSMA6, HSPA4, UVRAG, AP5B1, KRT33B, SOCS1, SLC22A4, IL6R, TMT1B, ZBTB5, RPTN, RPS26, SHROOM1, SLC22A5, SRP54, MRPS28, MRPL11, IL18R1, TUFT1, TAPBPL, CFAP96, VWA7, RBM17, PDCD1, SELENBP1, NELFE, RGS14, PDLIM4, PTPN2, RTEL1, KIF3A, LCE3D, ARFRP1, CSF2RB, FKBPL, MAP3K11, SOWAHA, HRNR, IL18RAP, ACER3, AQP7, LYSMD1, REEP3, FGFR4, CDC42SE2, PRRC2A, SPRR5, NCAPD2, GOLPH3L, RMI2, STMN3, CRCT1, SAXO6, TIPE2, PRR9, MFN2, P4HA2, RC3H1, CSNK2B, SPRR3, EIF1AD, BAG6, LELP1, LCE7A, EMSY, SIPA1, SKIC2, SEPTIN8, SPRR2B, PPP2R3C, NPR1, COL9A3, THEM5, FOSL1, THAP12
Column: mmc2.xlsx-Table_S4-Table_S4_Colocalization_results_for_TWAS_risk_genes_in_each_tissue

Genes (7): RORC, MAP3K11, CSF2RB, CFL1, HSPA4, AQP3, AQP7
Column: mmc2.xlsx-Table_S11-Table_S11_Drug-gene_interactions_for_prioritized_TWAS_risk_genes_based_on_the_DGIdb_platform

Paper: PMC11937661
